Paper: PMC5597590
Gene lists read by software from the paper's tables and supplementary files (Rummagene). Names were converted to human gene symbols, whatever the organism studied; row order is not kept.

Column: 41598_2017_Article_11248.nxml--Ortholog_of_target_gene
Caption: Using TargetScan analysis (http://www.targetscan.org/) (Table **5**)  The targets of hsa-miR-196 predicted by TargetScanMEF2CIER3CADM1PTGS2HOXA13
Genes (5): MEF2C, IER3, HOXA13, PTGS2, CADM1
